Gene lists read by software from the paper's tables and supplementary files (Rummagene). Names were converted to human gene symbols, whatever the organism studied; row order is not kept.

Genes (5): MPG CGA GLYAT ASAH1 SERPINA1
Column: 13071_2019_Article_3818.nxml--Repeat_motif
Caption: a genome-based method [16], and 1 pair of primers was selected from reported data [**2**]  Characteristics of the 12 microsatellite loci of Ae. aegypti used in the present studyACAGTTCAAGAATTTGTCGAGATTC

Paper: PMC6880496
